Source: Rummagene, which extracts columns of genes from supplementary tables. Genes are given as human symbols even where the study used another organism, and not in the table's order.

Genes (1937): AAMDC, ABCB4, ABCB5, ABCC10, ABCD4, ABCF2, ABCF3, ABI3, ABO, ABRA, ABRAXAS1, ABT1, ABTB3, ACAD10, ACAD8, ACADSB, ACAN, ACBD3, ACCS, ACE, ACKR5, ACOXL, ACP1, ACTL8, ACYP1, ADA2, ADAM11, ADAM12, ADAM22, ADAM28, ADAMDEC1, ADCYAP1, ADGRA1, ADGRB2, ADGRE2, ADGRG2, ADGRL1, ADGRL4, ADHFE1, AEBP2, AFF2, AFF4, AFM, AGAP4, AGO3, AHCTF1, AIM2, AIPL1, AIRE, AJAP1, AKAP14, AKAP3, AKR1B1, AKR1C1, ALDH1A1, ALDH3B2, ALKAL1, ALKBH2, ALKBH8, ALOX12B, ALOX5AP, ALOXE3, ALPL, ALPP, ALS2CL, AMIGO1, AMT, AMZ1, ANAPC11, ANAPC13, ANKS1A, ANOS1, ANP32E, ANXA11, AP1G2, AP1S1, AP2B1, AP2M1, AP3S1, AP4E1, APBB2, APC2, APEH, APLP1, APOBEC3B, APOE, APOL2, APOL6, ARB2A, ARFGEF1, ARHGAP9, ARHGDIG, ARHGEF3, ARHGEF6, ARHGEF7, ARK2C, ARL2BP, ARL8B, ARMC12, ARMC3, ARMC8, ARPC1B, ARSB, ARX, ASAP1, ASB7, ASCL4, ASS1, ASTN1, ATCAY, ATF2, ATF6, ATF6B, ATG14, ATG4C, ATG7, ATIC, ATP10A, ATP10B, ATP1A3, ATP5PD, ATP6V0E1, ATP6V1F, ATR, AVP, AVPI1, AXDND1, AXIN2, B3GALNT2, B3GAT1, BACE1, BAD, BBOX1, BBS1, BCO2, BDH2, BEST2, BEX1, BEX2, BEX4, BHLHE23, BHLHE40, BICDL2, BIK, BIRC7, BLOC1S1, BLVRA, BMP1, BMP10, BMP7, BNC1, BNIP2, BOLA1, BOP1, BPHL, BPIFB2, BRD8, BRF2, BRI3BP, BRIX1, BRMS1, BRPF3, BTLA, BTN3A1, BTN3A3, BTNL3, BUB3, C11orf68, C14orf39, C1QTNF12, C1QTNF8, C20orf141, C2CD2L, C3orf52, C6orf118, C6orf15, C6orf62, C8orf33, CA11, CA2, CA6, CA8, CABP7, CACNA1A, CACNA2D3, CACNA2D4, CACNB3, CACNG2, CACNG5, CACNG8, CAD, CALCRL, CALHM2, CAMKK2, CAMKMT, CAMSAP3, CAND2, CAPN11, CAPN15, CAPN5, CARMIL1, CASP4, CASQ2, CATSPERB, CBLN4, CBS, CCDC110, CCDC120, CCDC125, CCDC171, CCDC186, CCDC3, CCDC33, CCDC39, CCDC42, CCDC88B, CCDC9B, CCL1, CCL19, CCL21, CCM2, CCN2, CCNC, CCND1, CCNK, CCNL1, CCT7, CD177, CD2, CD27, CD276, CD300LG, CD320, CD55, CD58, CD68, CD9, CDC123, CDC25C, CDC26, CDC42, CDC42EP2, CDC42SE2, CDC5L, CDC73, CDCA8, CDH12, CDH22, CDH3, CDH7, CDHR2, CDHR5, CDIPT, CDK12, CDK5R2, CDK8, CDKL4, CDKN2A, CDR2, CDX2, CDX4, CDYL, CELF4, CELF5, CENPA, CENPF, CEP128, CEP162, CEP70, CERS4, CERT1, CES3, CES5A, CFAP100, CFAP184, CFAP43, CFAP46, CFAP47, CFAP52, CFAP57, CFAP58, CFAP68, CFAP74, CFC1, CFTR, CGB2, CH25H, CHAT, CHCHD7, CHD1, CHD2, CHD5, CHD7, CHODL, CHORDC1, CHRDL1, CHRNA3, CHRNA4, CHRNA5, CHTF18, CIBAR2, CIDEA, CILP2, CIMIP1, CIPC, CIT, CKS1B, CLASP2, CLCN2, CLDN2, CLDN7, CLDN9, CLEC4E, CLEC4G, CLIC5, CLIC6, CLIP2, CLMP, CLSTN2, CLVS2, CLYBL, CMKLR2, CMPK1, CMTM6, CMTR1, CMYA5, CNFN, CNIH2, CNKSR1, CNKSR2, CNNM2, CNOT2, CNTROB, COG3, COL5A1, COL5A3, COL9A1, COL9A3, COMMD3, COMMD6, COMP, COPG2, COPS4, COPS7B, CORIN, COX5A, CPAMD8, CPAP, CPEB1, CPEB4, CPSF2, CPT1C, CPXM1, CR2, CRB3, CREB3L1, CREB3L2, CRIM1, CRLF1, CROCC, CRTAM, CSF1R, CSF3R, CSH2, CSHL1, CSMD1, CSMD2, CSNK1A1L, CSNK1G3, CSRP3, CST6, CSTPP1, CTAGE6, CTC1, CTNNAL1, CTNNB1, CTNND1, CTSH, CTTNBP2, CTTNBP2NL, CTXN3, CUEDC2, CUL4A, CUX2, CWF19L2, CXADR, CXCL1, CXCL13, CXCR5, CYB5D1, CYCS, CYGB, CYLD, CYP17A1, CYP24A1, CYP2A13, CYP2J2, CYP2S1, CYP2W1, CYP4A11, CYP4V2, CYSLTR2, CYYR1, DAW1, DBF4B, DBI, DCAF1, DCANP1, DCC, DCTN1, DCTN2, DCTN5, DCUN1D1, DDC, DDI1, DDI2, DDX1, DDX18, DDX21, DDX51, DEFB110, DEFB113, DEFB114, DENND3, DGCR6, DGKA, DGKH, DGKI, DGKK, DGLUCY, DHX15, DHX32, DHX8, DIAPH3, DIMT1, DIPK1C, DIRAS1, DISP3, DKK3, DLC1, DLEU7, DLK1, DLL3, DLST, DLX4, DLX6, DMBT1, DMC1, DMKN, DMPK, DMRTB1, DMTF1, DNAAF6, DNAI2, DNAJC16, DNAJC27, DNAJC3, DNM1L, DNMT3B, DNMT3L, DNPH1, DNTT, DOCK1, DOCK8, DOK2, DOK7, DPH7, DPP3, DPPA3, DRD1, DSC2, DSCAML1, DSG2, DUOX1, DUOX2, DUOXA2, DUSP10, DUSP15, DUSP9, DYNLL2, E2F1, E2F4, E2F8, E4F1, EBF1, EBF3, ECI2, ECRG4, EDA, EDC3, EEF1A2, EEF2KMT, EFNA4, EGF, EGFL6, EGFL7, EGR3, EHD3, EIF2B1, EIF3F, EIF4EBP2, EIF5B, ELAVL3, ELP1, ELP3, ELP5, EMILIN1, EMILIN2, EMILIN3, EML4, EMP3, ENKUR, ENPP7, EPB41L5, EPC2, EPCAM, EPHA2, EPHX3, EPOR, EPS15, EPS8L1, ERAS, ERCC6, ERI3, ERICH5, ERICH6, ESX1, EVC, EVI2A, EXD2, EXO1, EXOC3L2, EXOC6, EXOC6B, EXOC7, EXOSC2, EXTL1, EYA1, EZH1, F11, F11R, F2, F2R, F2RL2, FABP7, FADS6, FAHD2A, FAIM, FAIM2, FAM107A, FAM110A, FAM131B, FAM13A, FAM167B, FAM171B, FAM217A, FAM219A, FAM221A, FAM3B, FAM3C, FAM89A, FANCE, FANCG, FAP, FARP1, FBN2, FBN3, FBXL4, FBXO10, FBXO2, FBXO27, FBXO33, FBXO47, FCN2, FCN3, FDXR, FEN1, FGB, FGF10, FGF11, FGF19, FGG, FGR, FHIP1B, FHIP2A, FHIT, FHL5, FIGNL1, FKBP11, FLACC1, FLI1, FLT3, FLT3LG, FLVCR1, FLYWCH1, FMN1, FMNL1, FMNL2, FN1, FNDC11, FOLR2, FOS, FOXA3, FOXD4, FOXJ3, FOXM1, FOXP1, FRMD4B, FSD1, FSD1L, FSTL5, FTMT, FTO, FUBP1, FUBP3, FUT2, FXYD7, FYN, FZD8, G6PC2, GABRA2, GABRA3, GABRA5, GABRB2, GABRB3, GABRD, GABRG1, GABRG3, GABRQ, GALNT8, GALR1, GALR2, GALR3, GAPDHS, GARNL3, GAST, GATA5, GBF1, GBP3, GCA, GCLC, GDAP1, GDAP1L1, GDF1, GDPD2, GEM, GFAP, GFER, GFPT2, GGT5, GGT6, GHRL, GINS4, GIP, GIT1, GLB1, GLB1L3, GLCCI1, GLO1, GLP1R, GNAL, GNB5, GNG8, GNL1, GNL2, GNPTG, GOLGA5, GOLGA6A, GOLGB1, GOSR2, GOT1L1, GOT2, GPATCH4, GPC3, GPC4, GPC5, GPR101, GPR107, GPR141, GPR142, GPR143, GPR146, GPR151, GPR155, GPR158, GPR21, GPR25, GPR35, GPR50, GPR6, GPR65, GPR68, GPRC5B, GPRC5D, GPX1, GPX6, GRAMD1B, GREB1, GRIK1, GRIK2, GRIN2D, GRIN3B, GRK4, GRP, GRPEL1, GRPR, GSC2, GSX2, GTF2H2, GTF2H5, GTSE1, GUCA1A, GUCA1C, GUCY2C, GUF1, H1-0, H1-4, H1-8, H2AC11, H2AC20, H2AC25, H2AC4, H2AC8, H2BC15, H2BC5, H2BC9, H3-3B, H3-4, H3C11, H3C12, H3C2, H3C4, H3C6, H3C7, H4C1, H4C13, H4C2, H4C4, H4C5, H4C6, H4C7, H4C8, HAPLN2, HAPLN4, HAPSTR1, HARS1, HARS2, HAS1, HBA2, HBS1L, HBZ, HCAR1, HCK, HCN2, HCRT, HCRTR2, HDAC3, HDAC5, HECW1, HEMK1, HES1, HES3, HEXB, HGD, HGFAC, HHAT, HHEX, HIBADH, HMG20A, HMGB4, HMX2, HNMT, HOOK2, HOXA13, HOXA6, HOXA7, HOXA9, HOXC11, HOXC12, HOXC13, HPF1, HPGD, HR, HRH3, HS1BP3, HS6ST2, HSD17B14, HSDL2, HSPA12A, HSPB1, HTATIP2, HTR2C, HTR3A, HTR7, HTRA2, HTRA3, IAPP, ICAM4, ID1, IDH3A, IDO2, IER5, IFI27L2, IFIT1, IFNLR1, IFRD1, IGDCC3, IGF1, IGFBP1, IGFBP2, IGFBP7, IGSF1, IKZF5, IL10RA, IL17RB, IL1RAPL2, IL22RA1, IL22RA2, IL23R, IL38, IL5, IL5RA, IL7R, ILF2, INAVA, ING1, INHBC, INKA1, INPP5D, INSIG1, INSIG2, INSM1, INSRR, INVS, IPO8, IQCB1, IQCF1, IRAK4, IRF9, IRS1, IRS4, IRX2, IRX3, IRX5, ISG20, ISLR, ISM1, ISYNA1, ITGB5, ITLN2, ITM2A, ITPRIP, IZUMO2, JKAMP, KANK3, KAT6A, KAT6B, KAT8, KATNAL2, KATNIP, KAZALD1, KBTBD3, KBTBD4, KBTBD8, KCNA10, KCNA6, KCNB1, KCNB2, KCNC3, KCND1, KCNE3, KCNE5, KCNH2, KCNIP1, KCNJ1, KCNJ12, KCNJ4, KCNK1, KCNN1, KCNQ2, KCNQ3, KCNS1, KCTD2, KDM6B, KDM8, KHDC1, KHDRBS3, KIAA1210, KIAA1958, KIF18A, KIF19, KIF20A, KIF6, KIRREL2, KISS1, KISS1R, KLC2, KLF1, KLF8, KLHDC7A, KLHL14, KLHL4, KLK10, KLK13, KLK4, KNDC1, KPNB1, KRT1, KRT15, KRT33B, KRT4, KRT77, KRT78, KRT85, KYAT3, L1CAM, L1TD1, LAMA5, LAMC2, LAMC3, LAMP5, LAPTM4B, LARS2, LCN12, LCN2, LCOR, LCORL, LCT, LEF1, LELP1, LEMD1, LEMD2, LETM1, LETM2, LGR4, LHCGR, LIN52, LIN7A, LIPA, LMAN1L, LMTK2, LMTK3, LNPK, LPA, LPAR2, LPCAT2, LRBA, LRIG3, LRP5, LRRC20, LRRC3, LRRC3B, LRRC45, LRRC4B, LRRC61, LRRFIP2, LRRN4, LSM12, LSM6, LSR, LTF, LTO1, LUZP1, LY6E, LYPD1, LZTS1, MAB21L1, MACROH2A1, MAD1L1, MAD2L2, MADCAM1, MAGEA1, MAGEB3, MAGEE1, MAGOH, MANSC1, MAP1LC3C, MAP2K3, MAP2K5, MAP3K4, MAP3K8, MAP4, MAP4K2, MAPK4, MAPK8IP2, MAPK9, MARK3, MAST1, MAT1A, MATCAP2, MATK, MATN4, MAZ, MBD4, MBD6, MBNL2, MCEE, MCM5, MCOLN2, MDM2, MDM4, MDN1, ME1, MED13L, MED6, MEGF6, MEIG1, MET, METRNL, METTL13, METTL3, MFAP3, MICALL2, MIEN1, MINDY3, MITF, MKI67, MKRN3, MLANA, MLF2, MLIP, MLN, MLX, MLYCD, MMP23B, MMP24, MMRN1, MMS22L, MND1, MOG, MON1B, MORN5, MPPED1, MRC2, MRGPRE, MRM1, MRPL36, MRPL45, MRPL47, MRPL58, MRPS18A, MRPS22, MSGN1, MSI1, MSMO1, MSRB2, MT3, MT4, MTARC2, MTCL1, MTCL3, MTFR1L, MTMR4, MTMR6, MTR, MTRF1L, MUC4, MUC5AC, MUL1, MVD, MXRA5, MYBL2, MYCBPAP, MYF6, MYL1, MYL5, MYL7, MYO10, MYO1B, MYO6, MYO7A, MYOCD, MYOF, MYOG, MYOM2, MYORG, MYOT, N4BP1, N4BP2, NAA35, NAE1, NALF2, NAP1L3, NARS2, NAT2, NBL1, NBPF10, NBPF3, NCAN, NCBP1, NCDN, NCK2, NDFIP2, NDRG4, NDUFA12, NDUFA8, NDUFA9, NDUFAF6, NDUFB6, NDUFS6, NECTIN4, NEFH, NEK11, NENF, NEO1, NES, NETO1, NEXMIF, NFASC, NFATC3, NFKB2, NFKBIB, NGFR, NGLY1, NGRN, NHLH1, NHP2, NIN, NINJ1, NINJ2, NKAIN4, NKIRAS1, NKIRAS2, NLGN3, NLGN4X, NLRP14, NMRK1, NMRK2, NNAT, NNT, NOL10, NOL4, NOS1, NOTCH3, NOVA1, NPAS1, NPAS3, NPHP1, NPLOC4, NPM3, NPNT, NPPA, NPPC, NPRL2, NPRL3, NPTXR, NR1H4, NR1I3, NRG4, NRIP1, NRK, NRSN1, NRXN3, NSF, NSUN2, NSUN4, NT5C3A, NTF4, NTNG1, NTNG2, NUAK1, NUB1, NUBP1, NUCB2, NUCLEOLIN, NUDC, NUDCD1, NUDCD2, NUDT10, NUDT19, NUDT7, NUFIP1, NUP155, NUP210, NUP58, NYAP2, OAS2, OAS3, OAZ2, OAZ3, OBP2A, OGDH, OLFM2, OLFM3, OLFM4, OLFML1, OLFML2A, OLFML2B, OLFML3, OLIG1, OLIG2, ONECUT1, ONECUT3, OPA1, OPCML, OPRD1, OPTN, OR10A6, OR51F2, OR51V1, OR6C4, OR6S1, OR9G4, ORC4, OSBPL5, OSGIN1, OSGIN2, OTOGL, OTOP2, OTUD7A, OTULIN, OVOL2, P3H3, PADI4, PAGR1, PAIP2B, PAK5, PALD1, PANK1, PANX1, PAPPA2, PAQR9, PARD6B, PARP1, PARP14, PARP16, PATJ, PATZ1, PAX1, PAX4, PBX1, PCDH19, PCDH20, PCDHA1, PCDHB15, PCDHB2, PCMTD1, PCNX2, PCSK2, PCSK5, PCYT1B, PDE1B, PDE3B, PDE5A, PDE6A, PDE6H, PDE9A, PDGFC, PDHX, PDK2, PDK4, PDS5A, PDZD4, PEAR1, PECR, PEX1, PEX11B, PFKFB3, PFKFB4, PGA4, PGBD3, PGM3, PHB1, PHF12, PHF21B, PHOX2A, PHYHIP, PI4K2B, PIGL, PIGM, PIK3C2A, PIM2, PIMREG, PIP4K2C, PKD1, PKIA, PKMYT1, PLA2G2C, PLA2G3, PLA2G4A, PLA2G4C, PLA2G4E, PLCL2, PLCXD2, PLEKHA2, PLEKHA4, PLEKHM1, PLEKHO2, PLK3, PLPP4, PLS1, PLSCR1, PLSCR2, PLTP, PLXND1, PMCH, PMPCB, PNCK, PNISR, PNLIPRP1, PNMA3, PNMA5, PNPLA5, POC5, POGZ, POLG, POLR1E, POLR3B, POMP, PON1, POP1, POU2AF1, POU3F4, PPFIA1, PPM1A, PPM1G, PPM1L, PPM1M, PPP1CA, PPP1R12B, PPP1R14D, PPP1R16B, PPP1R1C, PPP1R36, PPP4C, PPP6R3, PPY, PRADC1, PRAMEF17, PRDM8, PRELP, PREPL, PREX2, PRG2, PRICKLE1, PRIM2, PRKAG3, PRKAR1A, PRKCB, PRKCD, PRKCG, PRKCQ, PRMT3, PRMT6, PRODH, PROKR2, PROP1, PRPF40A, PRPS1L1, PRR12, PRRT2, PRSS1, PRSS27, PRSS8, PSAP, PSEN1, PSMA4, PTCHD1, PTCHD3, PTGFR, PTMA, PTMS, PTPN18, PTPN20, PTPN7, PTPRD, PTPRG, PTPRN, PTPRO, PTPRR, PTPRS, PTPRT, PTTG1, PUS7L, PYCARD, PYCR2, PYDC1, PYHIN1, PYM1, PYROXD2, PYY, QSOX1, R3HDML, RAB11A, RAB11FIP1, RAB11FIP2, RAB39B, RAB3C, RAB3GAP2, RAB40A, RAB40C, RAB5C, RABGAP1, RABL2A, RAD51AP2, RAD51C, RALGPS1, RANBP17, RAPGEF2, RAPGEF5, RARG, RASL10A, RAX, RBBP4, RBIS, RBM11, RBM17, RBMS1, RBP2, RBP7, RBPJL, RBPMS2, RCN3, RDH14, RDH16, REG1A, REG1B, RELL2, RELT, RET, RETN, REV3L, RFC3, RFX4, RGL3, RGR, RGS11, RGS22, RHBG, RHCG, RHOBTB3, RHOC, RHOH, RHOT1, RHPN2, RIC3, RIF1, RIMS2, RIMS4, RIPPLY3, RNF103, RNF122, RNF183, RNF31, RNF44, RPA2, RPL10A, RPL10L, RPL13, RPL27, RPL34, RPL7L1, RPN1, RPP25, RPS3A, RRAGD, RSAD1, RSPH6A, RSPO2, RSPO4, RTL3, RTL4, RTN4R, RUNX1, RUSF1, RWDD2A, S100A4, S100A6, S1PR5, SALL1, SALL3, SALL4, SAP130, SAR1A, SARNP, SC5D, SCAI, SCD, SCFD1, SCFD2, SCN3A, SCOC, SCRT2, SCUBE1, SDCBP, SDCCAG8, SDHB, SDS, SEC13, SEC14L1, SEC61B, SEC63, SELENOI, SELENOV, SEMA3D, SENP8, SEPTIN4, SERPINB9, SERPINE1, SETD5, SEZ6L, SEZ6L2, SFRP1, SFRP5, SFXN3, SGCB, SGIP1, SGSM1, SH2D2A, SH3GL2, SH3GL3, SH3RF2, SHANK1, SHBG, SHD, SHPRH, SHQ1, SHTN1, SIPA1L1, SIRT2, SKAP1, SKIC8, SLC11A2, SLC12A4, SLC12A5, SLC12A7, SLC13A4, SLC15A2, SLC16A13, SLC16A14, SLC17A5, SLC17A7, SLC18A1, SLC18A3, SLC19A3, SLC22A1, SLC22A10, SLC22A12, SLC22A13, SLC22A17, SLC24A3, SLC25A38, SLC26A9, SLC2A11, SLC2A4, SLC30A3, SLC32A1, SLC35C1, SLC35D2, SLC35G2, SLC38A12, SLC38A5, SLC39A11, SLC41A3, SLC44A4, SLC45A4, SLC4A1, SLC4A10, SLC4A8, SLC52A1, SLC5A5, SLC6A12, SLC6A15, SLC6A18, SLC6A5, SLC7A10, SLC7A3, SLC7A4, SLC8A2, SLC9C2, SLCO3A1, SLITRK1, SLITRK2, SLITRK4, SLN, SLU7, SMAP1, SMARCC1, SMC5, SMIM12, SMOC1, SMURF1, SNAPC1, SNAPIN, SNCB, SNRPE, SNTB1, SNX1, SNX14, SNX19, SNX7, SOCS7, SOHLH2, SORD, SOWAHD, SOX21, SOX3, SOX6, SP110, SP2, SPACA1, SPACA3, SPAG17, SPAG6, SPART, SPATA20, SPATA6, SPEM2, SPIN2A, SPTLC3, SPTSSB, SPZ1, SRARP, SRD5A1, SREBF1, SRGAP3, SRP68, SRP72, SRPX2, SRRT, SSTR4, ST18, ST6GALNAC3, ST6GALNAC6, ST8SIA3, ST8SIA5, STAP1, STC1, STK26, STK3, STRADB, STRIP1, STX19, STX6, SUGT1, SULT1C2, SUMF2, SUOX, SUPT6H, SUSD1, SYCN, SYN1, SYNDIG1, SYT15, SYT16, SYT3, SYT5, SYT8, TAC4, TACR2, TAF9, TAFA5, TAGLN2, TANGO6, TAOK3, TASOR, TAT, TBC1D15, TBC1D8, TBX1, TBX6, TCEA1, TCF12, TCF15, TCF25, TCTN1, TDP1, TDP2, TDRD1, TDRD5, TEC, TEK, TEKT1, TENT2, TEX13B, TEX14, TFAP2A, TFAP2C, TFR2, TGDS, TGFA, TGFBI, TGIF2, TGM6, THG1L, THNSL1, THOC7, THSD7B, THYN1, TIAM1, TIFAB, TIGD5, TIMELESS, TINAGL1, TKTL1, TLCD1, TLE1, TLNRD1, TLR5, TM9SF2, TMC1, TMC2, TMED3, TMEM102, TMEM120A, TMEM121B, TMEM127, TMEM128, TMEM131L, TMEM132B, TMEM139, TMEM145, TMEM14C, TMEM165, TMEM167A, TMEM17, TMEM190, TMEM207, TMEM229B, TMEM237, TMEM255A, TMEM256, TMEM260, TMEM33, TMEM45A, TMEM59L, TMEM61, TMEM70, TMEM74B, TMEM86A, TMPRSS2, TMPRSS4, TMTC1, TMTC4, TNC, TNFRSF11A, TNFSF8, TNIK, TNNI3, TNNI3K, TOM1L2, TOP2B, TOPBP1, TP53I11, TP63, TP73, TPCN1, TRAF7, TRAK1, TRAT1, TRDMT1, TREM1, TREX1, TRHR, TRIM13, TRIM29, TRIM34, TRIM39, TRIM4, TRIM41, TRIM46, TRIM5, TRIM52, TRIM54, TRIM59, TRIM6, TRIT1, TRMT10B, TRPC4, TRPC5, TRUB1, TSACC, TSBP1, TSEN54, TSPAN12, TSPAN14, TSPAN15, TSPEAR, TSPO, TSPYL4, TSPYL5, TTC12, TTC17, TTC31, TTC33, TTC9, TTLL9, TTPA, TTYH1, TUB, TUBA1A, TUBA1C, TUBB4B, TULP3, TXK, TXLNB, TXNDC11, TXNRD2, TYW3, UBAC1, UBB, UBE2C, UBE2I, UBE2Q1, UBE2U, UBE3C, UBE3D, UBIAD1, UBL4B, UBL7, UBN1, UBR3, UBXN2A, UCK2, UFL1, UGGT2, UGP2, UNC13A, UNC5B, UNC79, UNC80, UNC93A, UPK3A, UPP1, UQCRC1, UROS, USB1, USH1G, USP13, USP15, USP17L2, USP2, USP28, USP31, USP32, USP44, USPL1, UTP11, UTP18, UTP23, VAT1, VAX1, VPS37D, VPS52, VPS54, VRK2, VRTN, VSX1, WASF2, WASHC5, WDR24, WDR25, WDR35, WDR37, WDR73, WFDC2, WHAMM, WIPF2, WIPF3, WNK1, WNT10B, WNT3, WNT6, WNT7B, WNT9A, WRAP53, WWP1, XAF1, XKR7, XKR9, XKRX, XPO6, YBX1, YIPF3, YIPF7, YTHDF2, ZAP70, ZBED3, ZBTB10, ZBTB24, ZBTB40, ZC3HAV1, ZCCHC12, ZCCHC14, ZDHHC15, ZDHHC21, ZDHHC22, ZFAT, ZFP36L1, ZFP90, ZFPL1, ZFR2, ZFTRAF1, ZIC3, ZIK1, ZKSCAN2, ZMAT1, ZMAT2, ZMPSTE24, ZNF114, ZNF138, ZNF184, ZNF19, ZNF22, ZNF280B, ZNF296, ZNF322, ZNF326, ZNF331, ZNF33B, ZNF354B, ZNF385A, ZNF398, ZNF441, ZNF492, ZNF528, ZNF532, ZNF536, ZNF556, ZNF560, ZNF562, ZNF589, ZNF598, ZNF628, ZNF649, ZNF683, ZNF684, ZNF697, ZNF714, ZNF777, ZNF80, ZNF813, ZNRF3, ZSCAN1, ZSWIM5, ZW10, ZWILCH
Column: pone.0031414.s010.xlsx-H3K4me3-Gene_Symbol

Genes (327): ABCB4, ABCD4, ACAD10, ADA2, ADHFE1, AICDA, AKAP14, AKR1C1, ANP32E, ANXA11, APC2, APEH, APOBEC1, APOE, APOL6, ARHGEF15, ARHGEF3, ARHGEF6, ARL8B, ARPC1B, ATCAY, ATG4C, AVP, B3GALNT2, BEST2, BPHL, BPNT2, BTLA, BTN3A1, C11orf68, C6orf15, C6orf62, CACNB3, CACNG7, CACNG8, CALCRL, CAMKMT, CBS, CCDC190, CCDC39, CDC73, CDHR5, CDK12, CDX2, CDX4, CELF5, CENPF, CFAP68, CH25H, CHRNA4, CHTF18, CLDN9, CLEC4D, CLYBL, CMPK1, CMTM6, CNFN, COL20A1, COPS7B, CPAMD8, CRIM1, CRTAM, CSH2, CSMD1, CSMD2, CST6, CTAGE6, CXCL9, CYP2S1, DCAF1, DDI1, DDX1, DHX32, DIMT1, DMBT1, DMRTB1, DNAH10, DNMT3B, DOCK8, DUSP10, DUSP16, ELP5, ENPP7, EPHA2, EPHX3, ESM1, EXOSC2, F11, FAM167B, FAM171B, FAM20A, FAM50B, FBN2, FBN3, FHL5, FSD1, FTMT, FUBP1, FUT1, FUT7, GALR2, GALR3, GAST, GDA, GDPD2, GFRA4, GIP, GOLGA8G, GPC5, GPM6A, GPR143, GPR25, GPR35, GPR52, GPX1, GRIK2, GRPEL1, GTF2A1, GUCA1C, GULP1, H1-4, H2AC11, H2AC8, H2BC15, H2BC5, H3C11, H3C6, H4C5, HES3, HMG20A, HMGB4, HMX2, HOXA7, HOXC11, HOXC12, HRH3, HTR3A, IFRD1, IGSF8, IL5, IL5RA, INKA1, INTS3, INVS, ISYNA1, KCNQ2, KCNT2, KLF1, KLK13, KLK4, KRT10, KRT15, LCN12, LHX9, LIPA, LPAR2, LRBA, LRRN3, LSR, LTF, LUZP1, MAD2L2, MARK3, MAST1, MAT1A, MCM4, MCM5, METTL22, METTL3, MKI67, MORN5, MRPL47, MRPS18A, MTNR1A, MUCL1, NAT10, NGLY1, NIPSNAP1, NKIRAS2, NMRK2, NPPC, NSUN4, NUDT10, OAZ2, OBP2A, OMD, ONECUT3, OOEP, OR10A6, OTUD4, PAGR1, PALD1, PATJ, PCDHA1, PCDHAC2, PCDHB12, PCM1, PCYT1B, PDE4DIP, PDE7B, PDGFC, PDS5B, PEX1, PEX11B, PHF21B, PI4K2B, PIGL, PLA2G3, PMFBP1, PMVK, PNLIPRP1, PNMA3, PNMA5, PNPLA5, PPP2R2B, PPP6R3, PREX2, PRPH2, PSMD8, PSPN, PTK2B, PTPRS, PUS3, PVALB, PXDC1, PYHIN1, R3HDML, RAB40C, RARG, RBPJL, RCN3, RETN, RHNO1, RIMS4, ROBO1, RPA2, RSPH6A, RTL3, RTN4R, RUNX1, SALL4, SARNP, SC5D, SDS, SELENOV, SLC22A13, SLC38A12, SLC4A10, SMAP1, SNX6, SOCS7, SOX3, SPACA3, SPIN2A, SSTR4, ST3GAL4, ST6GALNAC1, ST8SIA4, SUPT6H, SYT3, TBX6, TCEA1, TDP2, TFPI, TGM6, THOC7, THSD7B, TIPARP, TM9SF2, TMEM131L, TMEM190, TMEM260, TMEM45A, TMTC4, TP63, TRIM13, TRIM34, TRIM4, TRMT10B, TSPYL4, TTYH1, TXNRD2, TYW3, UBIAD1, UCK1, ULK2, USHBP1, USP17L2, VSTM1, WASF2, WDR20, WNK3, XAF1, XPO6, YTHDF2, ZBTB40, ZDHHC21, ZFR2, ZIC3, ZIK1, ZNF100, ZNF136, ZNF141, ZNF19, ZNF253, ZNF266, ZNF331, ZNF354B, ZNF418, ZNF431, ZNF433, ZNF440, ZNF441, ZNF442, ZNF490, ZNF536, ZNF551, ZNF625, ZNF649, ZNF675, ZNF682, ZNF683, ZNF708, ZNF85, ZNF91, ZSWIM5, ZWILCH
Column: pone.0031414.s010.xlsx-H3K9ac-Gene_Symbol

Genes (523): ABCB11, ABCB5, ABCD4, ABCG8, ABL2, ACAA1, ACTL8, ADAM18, ADAM32, ADAP2, ADIPOQ, ADM2, ADRA1B, AFG1L, AGR2, AGTRAP, AHR, AICDA, AIPL1, AK5, AKR1B10, ALDH1A1, ALG2, ALG9, ALPK1, ANAPC1, ANAPC10, ANKRD34A, ANP32E, ANTXR2, ANXA10, AP1M1, APOE, APOOL, APPL2, ASXL1, ATCAY, ATG4A, ATP10B, ATP6V0A2, ATPAF2, ATRN, B3GALT5, B3GAT1, B4GALNT1, BICDL2, BIRC7, BLVRA, BMF, BMS1, BPHL, BTLA, C17orf58, C3orf52, C6orf15, CACNG2, CACNG7, CACNG8, CALM2, CASP8, CBLN1, CCBE1, CCDC190, CCDC39, CCDC6, CCER1, CCM2L, CCNL1, CD320, CD53, CDHR2, CECR2, CELA1, CENPF, CEP170, CEP43, CERKL, CERS4, CFAP206, CFAP46, CFTR, CHD2, CHRM3, CHST8, CHUK, CIB2, CLDN23, CLDN9, CLEC4E, CLIP2, CMSS1, CMTM6, COMMD6, COPS7B, COX7A2L, CRYAB, CRYBA4, CSMD2, CSNK1G1, CST8, CSTF3, CUEDC2, CXADR, CYB5D1, CYCS, CYP2S1, CYP8B1, DAB2, DBF4B, DCK, DCTN4, DCUN1D3, DDX1, DDX46, DGKI, DHRS2, DIO3, DISP3, DLEU7, DLG1, DMXL2, DNAAF11, DNAH10, DNAH7, DNAI1, DNAJB4, DNAJC1, DNAJC27, DNAJC6, DNASE2, DNMT3B, DOCK5, DOP1A, DPPA3, DPYSL3, DR1, DSCC1, DSEL, DUS4L, DYNAP, EDIL3, EGF, EHMT1, EIF1B, EIF4G2, ENAM, ENPP7, ENTREP1, EOGT, EPC1, EPM2A, ERGIC2, ERICH6, EXOC6, EXOSC2, EZH1, F11, FAM161B, FAM221A, FAM3D, FBN2, FBXW8, FCN2, FICD, FIP1L1, FKBP5, FLVCR1, FSD1, FSD2, FUBP1, FXR1, FZD2, GABRA4, GABRA5, GABRB3, GABRQ, GARIN2, GARIN6, GCKR, GDA, GFM1, GIP, GIPC2, GJB6, GLRX, GPR141, GPR22, GPR52, GRAMD1A, GRIK2, GRPR, HAPLN3, HARS1, HCK, HCN4, HDDC2, HECA, HEPHL1, HERC6, HGSNAT, HILPDA, HOXC9, HS6ST3, HTR3A, IFNA7, IGSF1, IGSF21, IL17RA, IL1RAP, IL32, IL5RA, IMPDH1, INSL5, INTS15, INTS4, INVS, IRX2, ITGA10, ITGA4, ITM2B, ITPR2, KDM4D, KIF25, KIF5B, KNDC1, KRT10, KRT6A, LAMA4, LCP2, LIN37, LRP5, LRP8, LRRIQ3, LSM5, LSR, LTF, LUC7L3, LYZL2, MAD2L2, MALSU1, MAP4, MAPRE1, MAST1, MAT1A, MCC, MED21, MED28, MED8, MEF2C, MGARP, MIOX, MLC1, MMP16, MMRN1, MPP2, MRPL33, MSTN, MSX1, MT1A, MT4, MTMR3, MYEF2, MYH15, MYOZ3, NAA15, NAALADL2, NABP1, NALCN, NAT10, NBR1, NCEH1, NDUFS1, NECAP1, NEFH, NFIC, NHLH1, NIF3L1, NIPAL1, NMD3, NMNAT1, NMRK2, NMUR2, NOA1, NOBOX, NOC3L, NPAP1, NPHP1, NPPC, NSUN2, NT5DC3, NUAK2, NUDT7, OAZ2, OBP2A, OLFML3, OOEP, OPRPN, OR10X1, OR13H1, OR2A2, OR2B11, OR2D2, OR2H1, OR2S2, OR4F21, OR52H1, OR5H14, OR5M1, OR8U1, ORC2, ORC4, OSBPL8, OSGIN2, OTUD7A, OTUD7B, PAAF1, PAEP, PALD1, PAMR1, PATJ, PDE4DIP, PDE6D, PDK1, PDLIM4, PDLIM5, PDS5A, PDSS2, PDZRN3, PEX11B, PGAP4, PGM5, PGRMC2, PHF10, PHF3, PIGF, PIGK, PKIG, PKMYT1, PLA2G3, PLAGL1, PLEKHA1, PLEKHM1, PLP1, PNLIPRP2, PNPO, POGLUT2, POLD3, POU6F2, PPARA, PPHLN1, PPIG, PPM1F, PPP3CA, PPP6C, PPP6R3, PRDX6, PRKCG, PRKCH, PRLH, PRM1, PTCHD1, PTK2B, PTPN14, PYHIN1, QKI, RAB22A, RAB27A, RAD51AP2, RAPGEF3, RARB, RBM8A, RBP7, RBPJ, RERG, RGPD2, RHAG, RHCE, RHCG, RHOH, RNF11, RNF135, RORB, RPA2, RPL26, RPS13, RSPO4, RTN1, RWDD2A, RYK, S100A14, SALL3, SALL4, SC5D, SCAPER, SCFD1, SCG3, SCIN, SCN8A, SCN9A, SEC11A, SEC16B, SEC31A, SELENOV, SEMA6D, SEMG1, SERINC3, SERPIND1, SGCB, SHCBP1L, SIGLEC6, SIX4, SKIC8, SLC22A9, SLC25A18, SLC29A1, SLC35D2, SLC3A2, SLC5A5, SLC66A3, SLC6A11, SLC7A3, SLC9A1, SMYD1, SNAP29, SNAPC3, SNCB, SNURF, SOX13, SPATA4, SPINK1, SPOP, SPRR4, SRCIN1, ST8SIA4, STAU2, STK17A, STRA6, SVBP, SYNPR, SYNRG, SYPL1, TAFA5, TATDN3, TBL1XR1, TCF12, TCN2, TCP11L1, TCP11L2, TDP2, TEAD1, TEKT1, TGFB2, TIGIT, TM2D2, TMC2, TMEM177, TMEM47, TMOD2, TMTC4, TNFAIP8, TNFRSF13B, TNFSF8, TOMM5, TOX, TPM1, TPSAB1, TRIM4, TRMT5, TRPC4, TRPV4, TSHZ1, TTC13, TTC17, TTYH1, TUBB1, UAP1, UBE2D1, UBE2U, UBXN8, UCK2, UCP3, UHMK1, UNC5C, UNC5D, USP28, USP6, USPL1, VAPB, VAT1, VPS35, WBP1L, WDR64, WDR74, WDR75, WEE1, WIPF3, WWP1, XKR9, XPO6, ZCCHC14, ZDHHC15, ZDHHC21, ZIC3, ZKSCAN2, ZNF114, ZNF16, ZNF169, ZNF264, ZNF407, ZNF440, ZNF446, ZNF486, ZNF506, ZNF547, ZNF548, ZNF584, ZNF683, ZNF714, ZNF80, ZSCAN22, ZSWIM2, ZWILCH, ZZEF1
Column: pone.0031414.s010.xlsx-H3K27me3-Gene_Symbol

Genes (669): ABCB5, ABCC10, ABCD4, ABCF2, ABCF3, ABI3, ABRA, ABRAXAS1, ACCS, ACOXL, ACP1, ACSL3, ADA2, ADAM28, ADAMDEC1, AFF2, AFF4, AHRR, AKR1C1, ALKAL1, ALLC, ALPP, AMT, ANAPC13, ANOS1, AP1G2, APBB2, APLP1, APOE, APOL2, APOL6, ARB2A, ARHGEF7, ARL4C, ARL8B, ARMC1, ARMC8, ARPC1B, ARRB1, ARX, ASCL3, ASTN2, ATF2, ATF6B, ATG7, ATIC, ATP10A, ATP5MC3, ATP6V0E1, ATP6V1F, AVP, AVPI1, B3GALNT2, B3GAT1, BAD, BCLAF1, BDH2, BEX2, BEX4, BLTP3A, BMP1, BNC1, BNIP3, BOP1, BPHL, BRMS1, BRPF3, BTN3A3, BUB1B, C1orf53, C2CD2L, C3orf52, C6orf118, C8orf33, CACNA2D3, CAD, CAMKMT, CAV1, CBLN4, CCDC171, CCDC39, CCSAP, CD101, CDC25C, CDC42EP3, CDC5L, CDH22, CDH7, CDHR5, CDKL4, CDX4, CEP55, CEP57, CEP70, CFAP68, CFTR, CHD7, CHIC2, CHRNA3, CHRNA4, CHST9, CILP2, CIPC, CKS1B, CLCN2, CLDN7, CLDN9, CLEC4E, CLEC4G, CLIC5, CLIP2, CLMP, CLSTN2, CLYBL, CMPK1, CMTM1, CMTM6, CNNM2, CNTN5, COL9A1, COMMD3, COPG2, CREB3L1, CRTAM, CRYBB1, CSF1R, CTNNAL1, CTSO, CTTNBP2NL, CTXN3, CXCL13, CYCS, CYGB, CYP17A1, CYP19A1, DBF4B, DCLRE1A, DCTN1, DCTN2, DCUN1D1, DDC, DDX1, DDX18, DDX20, DDX31, DGKK, DHX32, DIMT1, DLEU7, DMTF1, DNMT3B, DOCK8, DOK2, DOK7, DPH7, DPPA3, DRC2, DRC8, DSCAML1, DTX3, DUOXA2, DUS4L, DUSP9, ECI2, EDA, EEF2KMT, EGFL6, EIF3F, EIF4EBP2, ELAVL4, ELP1, ELP5, EMILIN1, EML4, EN2, ENKUR, ENPP7, EPC2, EPCAM, EPHA4, EPHA7, EPHX3, EPOR, ERCC6, ERI3, ERICH5, ERICH6, ESAM, ESX1, ETV2, EVL, EXOC6B, EXOSC2, EXPH5, EXTL1, EZH1, F11, FAIM, FAM13A, FAM171B, FAM219A, FAM3C, FAM81B, FAM89A, FBN2, FBXO10, FBXO47, FEV, FGB, FGF10, FGF4, FGG, FHIP1B, FHIP2A, FHIT, FMN1, FN1, FNDC11, FOLR2, FOXE3, FSD1L, FSTL5, FUBP1, GABRA2, GABRB3, GABRG1, GABRG3, GALNT8, GAST, GCA, GDAP1, GDAP1L1, GDPD5, GEM, GFPT2, GIMAP2, GLO1, GNAL, GPR137, GPR146, GPR158, GPR25, GPR50, GPRC5B, GRIA3, GRIK2, GSX2, GUCA1C, H2AC11, H2AC25, H2BC11, H2BC5, H2BC9, H3-4, H3C11, H3C6, H3C7, H3C8, H4C6, H4C7, HARS1, HARS2, HBA1, HBM, HECW1, HEMK1, HEXB, HEYL, HGD, HGFAC, HHEX, HMG20A, HMGB4, HMX2, HNMT, HOXA13, HOXC9, HOXD13, HOXD8, HS1BP3, HS6ST3, HSPA12A, HTATIP2, HTR2C, HTR3A, IDUA, IER5, IFI27L2, IGF2BP1, IGFBP7, IL10RA, IL13, IL5RA, IL6R, ILF2, INKA1, INSIG1, INSRR, IRAK4, IRF9, IRS4, IRX2, IRX4, KAZALD1, KBTBD4, KBTBD8, KCNE3, KCNIP1, KCNQ2, KIAA1958, KIF6, KLHDC7A, KRT15, KRT4, KRT77, LAPTM4B, LARS2, LCN12, LCORL, LCT, LEF1, LETM1, LETM2, LGI3, LNPK, LPA, LPCAT1, LPCAT2, LRFN4, LRIG3, LRRC20, LRRC3B, LRRN4, LTF, LTO1, LYSMD4, LZTS1, MACROH2A1, MAGEE1, MAN1B1, MAP1LC3C, MAP2K3, MAP3K4, MAP4, MAS1L, MCEE, MCPH1, MDM2, MDN1, MED13L, METTL13, METTL3, MFRP, MINDY3, MISO1, MKI67, MLANA, MMRN1, MRPL36, MRPL47, MT1M, MT4, MTMR4, MXRA5, MYL5, MYOM2, MYORG, NALF2, NAP1L3, NAT2, NCDN, NCK2, NDFIP2, NDUFA8, NDUFA9, NDUFS6, NEO1, NES, NETO1, NHLH1, NHP2, NINJ1, NINJ2, NLGN3, NLGN4X, NLN, NNT, NPHP1, NPM2, NPRL2, NRK, NSUN2, NT5C1A, NT5C3A, NT5DC1, NTMT1, NTNG1, NUAK1, NUCB2, NUDT10, NUDT19, NUP210, NUP43, OAZ2, OAZ3, OGDH, OLFML2B, OLFML3, OR4F21, OR6C4, OSGIN2, OTUD7A, OTULIN, OXT, PAK2, PAK5, PALD1, PARP14, PARP16, PCDH19, PCDH20, PCMTD1, PCNX2, PCSK1N, PCYT1B, PDE3B, PDE5A, PDHX, PDZD4, PDZK1IP1, PEAR1, PEX11G, PGA4, PGBD3, PGCKA1, PGD, PI4K2B, PIM2, PIMREG, PIP4K2C, PKIA, PLA2G3, PLCL2, PLEKHO2, PLPP4, PLS1, PLSCR2, POGZ, POLR1H, PPM1H, PPM1L, PPP4R3A, PRDM11, PRDM16, PRDM8, PREPL, PRG2, PRIM2, PRKCQ, PRMT6, PRMT7, PROKR2, PROP1, PRPS1L1, PSAP, PSMD9, PTCHD1, PTH, PTMA, PTPN4, PTPRG, PUS3, PYROXD2, QSOX1, RAB11FIP1, RAB11FIP2, RAB18, RAB3GAP2, RAB5C, RABL2A, RAD51AP2, RAET1G, RAMP3, RBMS1, RELL2, RELT, RGR, RGS22, RHOBTB3, RHOC, RHOH, RIC3, RIF1, RIMS2, RNASEH2C, RNF146, RPA1, RPL10L, RPL34, RSAD1, RSPH6A, RSPO4, RTL4, RTL5, RTN4R, SALL1, SALL3, SALL4, SAMD11, SCAI, SCNN1G, SCOC, SEMA3C, SEMA4F, SFRP5, SFXN3, SGCB, SH2D2A, SH3GL2, SH3GL3, SHE, SHROOM2, SIAE, SLC12A9, SLC16A13, SLC22A1, SLC22A13, SLC25A38, SLC35G2, SLC4A3, SLC6A18, SLC6A5, SLC7A3, SLC9A2, SLCO3A1, SLFN12, SLITRK4, SLN, SMC5, SNCB, SNRPA1, SNX19, SOCS7, SOX21, SOX3, SOX6, SPA17, SPACA1, SPAG17, SPMIP4, SPTLC3, SPTSSB, SRD5A1, SRGAP3, ST14, ST18, ST6GALNAC6, STC1, STK11IP, STRIP1, SYT8, TACR2, TAF9, TAFA5, TANGO2, TAT, TBX6, TCAIM, TCEA1, TEC, TEDC2, TEFM, THSD7B, THYN1, TIFAB, TIGD6, TIMELESS, TLE1, TM9SF2, TMEM117, TMEM128, TMEM131L, TMEM132B, TMEM139, TMEM165, TMEM17, TMEM190, TMEM250, TMEM255A, TMEM33, TMEM45A, TNC, TNIK, TOP2B, TP53AIP1, TP73, TPCN1, TREM1, TRHR, TRIB2, TRIM13, TRIM14, TRIM2, TRIM39, TRIM4, TRIM41, TRIM54, TRIT1, TRMT10B, TRMT9B, TRPC4, TRPC5, TRUB1, TSGA13, TSPAN14, TSPYL4, TSSK1B, TTC31, TUB, TUBA1A, TUBA1C, TULP3, TULP4, TXK, TXNRD2, TYRP1, UBAC1, UBE2D2, UBE2E3, UBE2U, UBL4B, UCK1, UFL1, UGT1A10, UNC5B, UNC79, UNC93A, UTP11, UTP18, VAT1, VPREB1, VRK2, WDR26, WDR27, WIPF3, WNT10B, WRAP53, XKR7, XPO6, ZAP70, ZBED3, ZC3HAV1, ZCCHC14, ZDHHC15, ZDHHC21, ZDHHC22, ZFTRAF1, ZIC3, ZKSCAN2, ZNF114, ZNF326, ZNF343, ZNF354B, ZNF433, ZNF551, ZNF598, ZNF638, ZNF683, ZNF708
Column: pone.0031414.s011.xlsx-SuppTable6-Gene_Symbol
Caption: call these genes the “hotspot” genes to highlight their role in chromatin state remodeling (**Table S6**)  List of “hotspot” genes whose chromatin states are significantly associated with differentiation status. (XLSX)  Click here for additional data file

Paper: PMC3282719 (part 2 of 3)
